Paper: PMC6810631
Source: Rummagene, which extracts columns of genes from supplementary tables. Genes are given as human symbols even where the study used another organism, and not in the table's order.

Column: v1.xml-Table_3-Gene
Genes (11): SIRT1, DNMT3B, DNMT1, BACE1, APOE, BDNF, PSEN1, PIN1, MTHFR, DNMT3A, APP
